Paper: PMC9991012
Gene lists read by software from the paper's tables and supplementary files (Rummagene). Names were converted to human gene symbols, whatever the organism studied; row order is not kept.

Column: CTM2-13-e1204.nxml--Intrinsic_pathway
Genes (6): AREL1 HUWE1 TRIM39 KITLG TRIM17 XIAP
